Paper: PMC8282343
Source: Rummagene, which extracts columns of genes from supplementary tables. Genes are given as human symbols even where the study used another organism, and not in the table's order.

Column: elife-63852-fig3-data5.txt--Gene
Caption: including self-disclosure (48 genes), subjective SES (40 genes), and objective maternal responsiveness (16 genes) (**Figure 3—source data 5**)  Overlap of GxE interactions and significant probabilistic transcriptome-wide association studies (PTWAS) association results (5% FDR).Columns as in Figure 3—source data 3
Genes (15): CCM2, DIRAS1, DRC4, EXOC3, GSTM4, NLRC5, PDCD6IP, PFKFB3, RASSF1, RIC1, RNF185, SH3YL1, SLC6A12, SRF, ZSCAN26

Column: elife-63852-fig1-data1.txt--Unnamed_0
Caption: factors. We identified significant transcriptional signatures for 31 out of 53 variables (Figure 1b–e, **Figure 1—source data 1**)  GLMnet model weights for the transcriptional signatures.The transcriptional signatures are in columns, while the genes are in rows
Genes (756): ABTB2, ACOX2, ACSF2, ACSL1, ACSM3, ACTR3, ACTR3C, ACVR2B, ACVRL1, ADAM12, ADAM15, ADAM9, ADGRG5, ADHFE1, ADORA2A, ADPGK, ADPRM, ADSS1, AGAP9, AGTPBP1, AJAP1, AKR1C2, ALDH2, ALDH6A1, ALG1L2, ALOX5, ALPK1, ALPK2, ALS2, ANK3, ANKEF1, ANKHD1, ANKRD22, ANKRD36B, ANO5, AOC1, AOPEP, APOBEC3A, APOBEC3F, AQP1, ARF1, ARHGAP27, ARHGEF25, ARHGEF3, ARL16, ARL6IP6, ARLN, ARMC10, ARMH2, ARPC2, ARPIN, ARSJ, ASAH1, ASB2, ASPHD2, ASPRV1, ASRGL1, ASTN2, ATAT1, ATF5, ATG3, ATOSB, ATP6V0A2, AURKC, B3GNT5, BCL11A, BCL6, BECN1, BEST1, BEST3, BHLHA15, BIN1, BIN2, BNIP2, BORCS8, BTN3A1, BTNL9, BUD31, C11orf65, C14orf93, C1RL, C1orf162, C5, CA1, CA6, CABP4, CACFD1, CACHD1, CACNA1E, CACNA2D3, CACNG6, CAMK1, CAPN12, CAPN13, CAPN2, CASP10, CASP3, CASP4, CASQ1, CAT, CCDC68, CCDC92, CD200R1, CD300C, CD58, CDC42, CDCA7, CDHR1, CDK2AP1, CDKL3, CEBPE, CEBPZOS, CEP70, CFLAR, CHDH, CHKB, CHMP4A, CLC, CLEC4D, CLEC4F, CLEC7A, CLINT1, CLIP4, CLN8, CNDP2, CNP, COBLL1, COCH, COL11A2, COL4A4, COMT, COPG2, COPS8, CPNE1, CPNE7, CRADD, CRB2, CREB5, CRELD1, CRYBG3, CS, CSAD, CSF3R, CSPP1, CTSV, CYB5R2, CYB5R4, CYP24A1, CYP27B1, CYP2E1, CYRIB, CYTH4, DACT1, DAPP1, DARS2, DAZL, DBF4B, DCLK2, DCSTAMP, DDX24, DDX31, DDX47, DDX51, DEDD, DENND10, DENND5A, DHFR, DHX33, DIMT1, DNAJC28, DNAJC5B, DNTTIP1, DRC3, DSCAML1, DSP, DTWD1, DUSP10, DUSP19, DYNC1LI1, EDARADD, EEF2K, EHBP1L1, EI24, EIF2AK3, EIF2B1, EIF3C, ELAVL1, ELP2, ELP4, ENAM, ENPEP, ENPP3, ENTPD1, ENTPD2, EPHB4, EPHX3, EPS8, ERCC8, ERICH3, ETNK2, ETV5, ETV6, EXOC3, EXOC6, EXOSC2, EZH2, FAM161B, FAM185A, FAM194C, FAM3D, FAM81A, FAM90A1, FAR1, FBLN7, FBN1, FBXL5, FBXO39, FCGR3A, FCHSD1, FFAR2, FGR, FHIP1A, FKBP10, FLNB, FLVCR2, FN3K, FOLR2, FPR3, FRG1, FRMD6, FRMD8, FUBP3, GALM, GAPT, GAS2, GAS7, GATAD1, GBP3, GCC2, GCH1, GCSAML, GDE1, GEN1, GIPR, GLIPR1, GLIPR2, GLT1D1, GNAQ, GNG7, GOLGA7, GPI, GPR137B, GPR137C, GPR146, GPR150, GPR155, GPR176, GPRC5B, GRAMD2B, GRAPL, GRB14, GRHL1, GRIN2D, GRK4, GTF2E1, GTF2IRD2, GTPBP2, GUCD1, HAAO, HADHB, HAL, HBG1, HBG2, HCK, HDC, HHEX, HIF1AN, HKDC1, HOXB2, HPF1, HRH1, HRH4, HSD17B11, HSD17B4, HSD3B7, HSF5, HSH2D, HYCC2, ICA1, ICAM1, ID2, IFI35, IFRD1, IFT172, IFT27, IFT46, IFT56, IGFBP7, IGSF6, IL10RB, IL18RAP, IL5RA, ING5, INPP5B, IQCN, IRF2BP2, IRF5, IRF7, ISM1, ITGAX, JKAMP, JPH4, JPT2, KANK1, KCMF1, KCNK5, KCP, KCTD19, KCTD2, KIF24, KIF2C, KIR2DS4, KL, KLC3, KLHDC7B, KLRC1, L3HYPDH, L3MBTL3, LACTB2, LAIR2, LAMB2, LARP1B, LCK, LEAP2, LGALS9B, LGI4, LHFPL6, LIG1, LILRB3, LILRB4, LIMCH1, LIMK2, LIMS2, LINGO2, LMAN2L, LPAR2, LRRC23, LRRC28, LRRC3, LRRC37A3, LSM14B, LY6E, LY9, MACO1, MAD2L1BP, MANBAL, MAP3K20, MAPKAPK3, MAPRE1, MARS2, MARVELD2, MATCAP1, MBD6, MBOAT1, MBOAT2, MCM3, MCM4, MCTP1, MDK, MED9, MEFV, MEST, MICU1, MINPP1, MKKS, MKRN1, MLKL, MMACHC, MOB3C, MOB4, MOV10, MPDU1, MPL, MR1, MREG, MSL1, MSRB1, MTERF2, MTFR1L, MTHFD2, MTMR11, MYB, MYBPC3, MYD88, MYLK, MYO7B, N4BP3, NAGPA, NAP1L4, NCAPD3, NCF2, NDFIP2, NDUFV2, NEFM, NEK11, NFAM1, NFE2, NFE2L3, NFIX, NHLH1, NID1, NIPA1, NIPAL3, NME4, NMRAL1, NOP56, NOS3, NPEPPS, NPIPA7, NRG1, NSG2, NSL1, NSMCE2, NSUN7, NT5C2, NT5DC1, NT5E, NTAN1, NTPCR, NUDT12, NUDT4, NUP88, NUTM2A, OAS1, OAS2, OLFML3, OLIG2, OR13A1, OSBP2, P2RY6, PAFAH2, PALD1, PANK1, PAPSS1, PARP12, PARP3, PARPBP, PCCA, PCDH17, PCYT1A, PDCD6, PDCD7, PEPD, PFAS, PFKFB4, PHF21A, PHF24, PHF7, PHLDA1, PHTF1, PIAS2, PISD, PITPNM3, PKP2, PLAAT3, PLAAT5, PLBD1, PLCD1, PLIN3, PLIN4, PLIN5, PLK3, PLK4, PLTP, PMP22, PNN, POLD2, POLE3, POLR3GL, POU5F1B, PPEF2, PPHLN1, PPM1M, PPP1R14C, PPP1R17, PRDM8, PRKG1, PRMT3, PRNP, PROB1, PRPF38A, PRPSAP1, PRSS33, PRSS53, PRUNE2, PRX, PRXL2A, PSIP1, PSPH, PTGDR2, PTGER3, PTGFR, PTK2, PTPRE, PTPRG, PTPRH, PTPRO, PTPRR, PYROXD2, QPRT, RAB27A, RAB44, RAB5A, RAD23B, RAF1, RALB, RAMACL, RANBP3, RASGRF1, RASGRP4, RASL10A, RBM47, RCCD1, REM2, REPS1, RFX2, RHOBTB3, RHPN2, RIMKLB, RIN2, RIPK4, RIT1, RNASE2, RND1, RNF130, RNF149, RNF152, RNF168, RNF43, RNFT1, RNLS, RPL9, RPS6KA2, RTN4, RUMY2, S1PR1, SAMD12, SAMD4A, SAV1, SAXO2, SCARB2, SCIMP, SCT, SCYL3, SEC14L2, SEC31B, SELENOT, SEMA3D, SEMA7A, SEPTIN11, SEPTIN2, SEPTIN4, SERP2, SERPINB9, SERPINF2, SERPINI1, SETDB2, SGCB, SHE, SIDT1, SIK1, SIRPB2, SIRPG, SLC12A9, SLC14A1, SLC1A5, SLC22A4, SLC25A37, SLC25A38, SLC25A44, SLC29A1, SLC31A1, SLC31A2, SLC35F3, SLC36A1, SLC49A4, SLC4A8, SLC67A2, SLC6A16, SLC7A8, SLC9A5, SLTM, SMC6, SMPD3, SNAI1, SNAP23, SNAPC1, SNRNP40, SNX10, SNX22, SNX5, SPATA21, SPDYE4, SPG21, SPHK1, SPIRE2, SPNS3, SPR, SPRED1, SPSB2, SRI, ST3GAL4, ST3GAL5, ST6GALNAC6, STAC, STAC3, STIL, STMN1, STRC, STRN4, STX3, STX5, SUGCT, SULT1A2, SUPT7L, SVBP, SYCE1L, SYNGR3, TAS2R19, TAS2R5, TCAP, TCEA3, TCN2, TCTN1, TCTN2, TCTN3, TEC, TECTA, TEDC2, TEKT2, TESPA1, TEX30, TFDP1, THEMIS2, THOC3, THOC5, THYN1, TIAM2, TIE1, TIFAB, TIGD1, TIMM21, TIMP2, TLN2, TM7SF3, TMCO1, TMEM107, TMEM17, TMEM220, TMEM248, TMEM273, TMEM44, TMEM51, TMEM63C, TMIGD3, TMPRSS5, TNFSF13B, TNFSF15, TNIP3, TNS2, TOMM5, TPST2, TRDMT1, TRIM17, TRIM25, TRIM34, TRIM39, TRIM40, TRIM5, TRIP10, TRIQK, TRMT10A, TRPV4, TSHZ3, TSPAN18, TSPAN33, TSPYL1, TTC12, TTC34, TTC4, TTC5, TTC7A, TTF2, TUBA1B, TUBB2A, TVP23C, UBA3, UBXN11, UCK2, ULK2, UNC80, UQCC1, UQCRHL, USP15, VAMP3, VENTX, VMP1, VPS33A, VRK1, WDR27, WDR31, WDR43, WDR5, WDR70, WDR73, WDR91, WFDC3, WHR1, WSCD2, WTAP, WTIP, YWHAB, ZBTB42, ZC2HC1C, ZC3H12C, ZC3H14, ZC3H4, ZCWPW1, ZDHHC11B, ZDHHC23, ZFAT, ZFP2, ZFYVE27, ZG16B, ZKSCAN5, ZNF101, ZNF227, ZNF23, ZNF230, ZNF232, ZNF326, ZNF443, ZNF587B, ZNF589, ZNF597, ZNF671, ZNF691, ZNF7, ZNF79, ZNF823, ZNG1B, ZNRF3, ZSCAN16, ZSCAN30, ZSWIM5, ZYG11A

Column: elife-63852-fig3-data3.txt--Gene
Caption: eczema, and allergic rhinitis (5% FDR). Of these, 853 were eGenes in our dataset (**Figure 3—source data 3**)  Overlap of eGenes with psychosocial effects and significant probabilistic transcriptome-wide association studies (PTWAS) association results (5% FDR) for asthma and allergic disease.Columns are as follows. 1: GWAS trait tested in PTWAS; 2: Ensembl ID of the tested gene; 3: most significant tissue in PTWAS; 4: multitissue PTWAS p-value; 5–24: as in Figure 3—source data 4
Genes (150): ABHD12, ADTRP, AGO1, AP5B1, AQP3, ARHGAP15, ATP5IF1, BAK1, BANF1, BLMH, BRD10, CAMK4, CCDC66, CCHCR1, CCS, CDK2AP1, CEP19, CLN3, CNN2, COL11A2, CPSF1, CYP24A1, DAP, DIXDC1, DMPK, DMWD, DR1, DRC3, ECHDC2, ELFN2, ELP2, ENDOG, ERBB3, EXOC3, F11R, FAM177A1, FAM219B, FBXO38, FCER1G, FEZ2, FOXK1, GABBR1, GARRE1, GDPD3, GGTA1, GNA12, GPR65, GSDMB, GSKIP, GSTCD, H2BC5, H4C8, HAUS8, HFE, HIBADH, HLA-A, HLA-C, HLA-DQB2, HMGN1, IER3, ING5, IP6K2, IPO9, IQCB1, ITPR3, KCTD2, KIF1B, LRRC25, M6PR, MAP3K11, MAPKAPK3, MEI1, MICB, MLX, MPI, MRNIP, NELFE, NEU1, NIT1, NRBP1, ORMDL3, PADI2, PBX2, PFKFB3, PHF23, PIK3R3, PIP4K2A, POLR1H, PPP2R3C, PPP6C, PRXL2A, PSMB9, RABGAP1L, RAPGEFL1, RASSF1, RBBP8, RFC4, RGL2, RNF185, SAMSN1, SCAP, SCRN2, SFXN2, SGF29, SH3YL1, SKIC2, SLF2, SMARCE1, SPAG7, SPNS1, SPPL3, SRR, STK4, STX1B, SUSD4, TACC1, TAF1C, TAP2, TAX1BP3, TDRKH, TEF, THRA, TLK1, TLR6, TMED5, TMEM45B, TNFAIP8, TNFSF15, TNFSF4, TOM1, TRAF6, TRIM47, TRIM65, TTC28, TTC31, TUFM, UBA6, UBE2D1, UFL1, ULK3, VARS2, YY1AP1, ZER1, ZKSCAN3, ZMYM1, ZNF165, ZNF225, ZNF554, ZNF652, ZNF683
